Paper: PMC12873860
Gene lists read by software from the paper's tables and supplementary files (Rummagene). Names were converted to human gene symbols, whatever the organism studied; row order is not kept.

Column: CAM4-15-e71398.nxml-TABLE_4-Frequency_of_mutated_genes
Genes (15): CCDC15, CCN6, CEBPA, GMEB2, IRF2BP2, MARK1, NFYA, PHKA2, PHLDA1, POLR1G, PTH2, RPTOR, SP8, TP53, WDCP

Column: CAM4-15-e71398-s001.docx-0-Mutated_Genes
Genes (30): AKT2, ALK, ARID1A, BCOR, BRD4, CCNE1, CDK6, CDKN2A, CPS1, CRKL, EGFR, GABRA6, KDM6A, KMT2C, KMT2D, MCL1, MYC, NOTCH1, NRAS, NSD2, PBRM1, RAD21, ROS1, SMARCA4, SRC, TET2, TP53, TSC1, TYRO3, ZRSR2
